Paper: PMC12535893
Source: Rummagene, which extracts columns of genes from supplementary tables. Genes are given as human symbols even where the study used another organism, and not in the table's order.

Column: fonc-15-1653534.nxml-Table_2-Antibody
Genes (14): CLDN18, CRP, SPP1, MMP7, FGB, S100P, MUC5AC, TFF1, MECOM, AGR2, MUC6, NCAM1, PPP1R1B, TUBB3

Column: fonc-15-1653534.nxml-Table_3-Antibodies
Genes (9): ALK, BRAF, PTEN, MET, RET, FGFR2, CD274, ERBB2, ROS1
